Paper: PMC9691667
Gene lists read by software from the paper's tables and supplementary files (Rummagene). Names were converted to human gene symbols, whatever the organism studied; row order is not kept.

Column: fendo-13-1012005.nxml--Symbol
Caption: The potential role of these factors on prostate cancer pathobiology has been detailed in **Table 2**  Secreted factors from neuroendocrine cells and potential roles in PC pathobiologyCgACgBSYPENO2SCGNNPYCGRPCTNTSAMIL8GRPSSVIPVEGFPTHrPHCG5-HTCCK
Genes (10): CCK CXCL8 ENO2 GRP NPY NTS SCGN SYP VEGFA VIP
